Source: Rummagene, which extracts columns of genes from supplementary tables. Genes are given as human symbols even where the study used another organism, and not in the table's order.

Genes (793): ABCA7, ACE2, ACOT9, ACSF3, ADAM30, ADAMTS12, ADCK5, ADGRG2, ADHFE1, ADISSP, AHRR, AKAP17A, AKAP4, ALAS2, AMACR, AMELX, ANKH, ANOS1, ANXA2R, AP1S2, APEX2, APOBEC3A, APOBEC3A_B, APOBEC3B, APOO, APRT, ARAF, ARC, ARFGEF1, ARHGAP39, ARHGAP45, ARHGAP6, ARSD, ARSF, ARSH, ARSL, ARX, ASB11, ASB9, ASMT, ASMTL, ATP6AP2, ATXN3L, B3GAT3, BASP1, BCLAF3, BCOR, BEND2, BMP15, BMX, BOP1, BRD9, C11orf68, C11orf98, C17orf107, C1QTNF3, C5orf22, C5orf34, C6, C7, C8orf34, C8orf44-SGK3, C8orf82, C8orf89, C9, CA5B, CACNA1F, CAPSL, CARD6, CASK, CATSPERQ, CBFA2T3, CBLL2, CBX4, CBX8, CCDC120, CCDC127, CCDC152, CCDC166, CCDC22, CCL28, CCNB3, CCNO, CCT5, CD99, CD99L2, CDC25B, CDH10, CDH12, CDH18, CDH6, CDK16, CDKL5, CDKN2A, CDT1, CENPB, CEP72, CFAP47, CFP, CHRDL1, CHST7, CLCN4, CLCN5, CLDN34, CLPTM1L, CLTRN, CMBL, CNKSR2, CNN2, COPS5, CPA6, CPSF1, CPXCR1, CRH, CRISPLD1, CRLF2, CSAG1, CSAG3, CSF2RA, CSPP1, CT47A1, CT47A10, CT47A11, CT47A12, CT47A2, CT47A3, CT47A4, CT47A5, CT47A6, CT47A7, CT47A8, CT47A9, CT47B1, CTPS2, CTSW, CTU2, CXorf38, CXorf58, CYBA, CYBB, CYC1, DAB2, DCAF12L1, DCAF12L2, DCAF8L1, DCAF8L2, DDX3X, DDX53, DGAT1, DGKK, DHRSX, DIPK2B, DMD, DNAAF11, DNAH5, DNAJC5B, DOK7, DRAP1, DROSHA, DUSP21, DYNLT3, EBP, EEF1D, EFHC2, EFR3A, EGFL6, EIF1AX, EIF2S3, ELK1, EME2, EOLA1, EOLA2, EPPK1, ERAS, EVX1, EXOC3, EXOSC4, EYA1, EZHIP, FAAH2, FABP5, FAM120C, FAM133A, FAM156A, FAM156B, FAM47A, FAM47B, FAM47C, FAM9A, FAM9B, FAM9C, FANCB, FBXL6, FBXL7, FBXO4, FES, FGD1, FGF10, FIBP, FLRT1, FOSL1, FOXH1, FOXP3, FOXR2, FRMPD4, FTHL17, FTSJ1, FUNDC1, GABRE, GABRQ, GAGE1, GAGE10, GAGE12D, GAGE12G, GAGE12J, GAGE13, GAGE2D, GAGE2E, GAGE8, GALNS, GANAB, GATA1, GDAP1, GEMIN8, GHR, GK, GLI4, GLOD5, GLRA2, GLUD2, GNL3L, GOLPH3, GPAA1, GPIHBP1, GPKOW, GPM6B, GPR143, GPR173, GPR34, GPR50, GPR82, GPT, GPX4, GRIN3B, GRINA, GRIPAP1, GRPR, GSDMD, GSPT2, GTPBP6, GYG2, H2AP, HAGH, HCCS, HCN1, HDAC6, HEY1, HGFAC, HGH1, HHLA1, HMGB3, HMGCS1, HNF4G, HNMT, HOXA10, HOXA11, HOXA13, HOXA2, HOXA3, HOXA4, HOXA5, HOXA6, HOXA7, HOXA9, HOXB2, HOXB3, HOXB4, HOXB5, HOXB6, HOXB7, HOXB8, HOXB9, HOXC10, HOXC11, HOXC12, HOXC13, HOXC4, HOXC5, HOXC6, HOXC8, HOXC9, HSD17B10, HSF1, HSFX1, HSFX2, HSFX3, HSFX4, HUWE1, IDS, IFITM10, IGFALS, IL13RA2, IL17C, IL1RAPL1, IL3RA, IL7, IL7R, IQSEC2, IRX1, IRX2, IRX4, ISLR, ISLR2, ITIH6, JADE3, JPH1, JRK, KANTR, KCNA1, KCNA5, KCNA6, KCNB2, KCND1, KCNQ3, KDM5C, KDM6A, KIFC2, KLF8, KLHL15, KLHL34, KRABD4, KRTAP5-1, KRTAP5-2, KRTAP5-3, KRTAP5-4, KRTAP5-5, KRTAP5-6, LACTB2, LAIR2, LANCL3, LBHD1, LIFR, LILRA1, LILRA2, LILRB1, LINGO1, LMBRD2, LPCAT1, LRCH2, LRRC14, LRRC14B, LRRC24, LY6H, LY6K, LY96, MACROD1, MAF1, MAGEA11, MAGEA12, MAGEA2, MAGEA2B, MAGEA3, MAGEA4, MAGEA6, MAGEA8, MAGEA9, MAGEA9B, MAGEB1, MAGEB10, MAGEB16, MAGEB17, MAGEB18, MAGEB2, MAGEB3, MAGEB4, MAGEB5, MAGEB6, MAGED1, MAGED2, MAGED4, MAGED4B, MAGEH1, MAGIX, MAMLD1, MAOA, MAOB, MAP3K15, MAP7D2, MAPK15, MBTPS2, MCIDAS, MCMDC2, MED14, MID1, MID1IP1, MOSPD2, MPC1L, MROH1, MROH2B, MROH6, MRPL36, MRPS28, MRPS30, MRPS34, MSC, MSL3, MTFR1, MTM1, MTMR1, MTMR12, MVD, MXRA5, MYBL1, MYC, NAA38, NADK2, NAP1L3, NAPRT, NBDY, NBPF8, NCOA2, NDP, NDRG1, NDUFB11, NDUFS6, NHS, NIM1K, NIPBL, NKD2, NLGN4X, NLRP2B, NME3, NNT, NOTCH2, NPR3, NR0B1, NRBP2, NTF3, NUBP2, NUDT10, NUDT11, NXPH2, NYX, OC90, OFD1, OPLAH, OR4C11, OR4P4, OR4S2, OSMR, OTC, OTUD5, OTULIN, OXCT1, P2RY8, PABPN1L, PAG1, PAGE1, PAGE2, PAGE2B, PAGE3, PAGE4, PAGE5, PAIP1, PARP10, PASD1, PCDH17, PCDHA1, PCDHA10, PCDHA11, PCDHA12, PCDHA13, PCDHA2, PCDHA3, PCDHA4, PCDHA5, PCDHA6, PCDHA7, PCDHA8, PCDHA9, PCDHAC1, PCDHAC2, PCDHB1, PCDHB10, PCDHB11, PCDHB12, PCDHB13, PCDHB14, PCDHB15, PCDHB16, PCDHB2, PCDHB3, PCDHB4, PCDHB5, PCDHB6, PCDHB7, PCDHB8, PCDHB9, PCDHGA1, PCDHGA10, PCDHGA11, PCDHGA12, PCDHGA2, PCDHGA3, PCDHGA4, PCDHGA5, PCDHGA6, PCDHGA7, PCDHGA8, PCDHGA9, PCDHGB1, PCDHGB2, PCDHGB3, PCDHGB4, PCDHGB5, PCDHGB6, PCDHGB7, PCYT1B, PDCD6, PDE7A, PDHA1, PDK3, PDZD2, PEX2, PFKFB1, PHEX, PHF20L1, PHF8, PHKA2, PI15, PIEZO1, PIGA, PIM2, PIR, PKIA, PLCXD1, PLCXD3, PLEC, PLEKHG4B, PLP2, PLXNA1, PLXNA3, PMP2, PNPLA4, POLA1, POLR2E, PORCN, PPEF1, PPP1R16A, PPP1R2C, PPP1R3F, PPP1R42, PPP2R3B, PPP4R3C, PQBP1, PRAF2, PRDM14, PRDM9, PRDX4, PREX2, PRICKLE3, PRKAA1, PRKX, PRPS2, PRR14, PRR20A, PRR20B, PRR20C, PRR20D, PRR32, PRRG1, PSCA, PTCHD1, PTGER4, PUDP, PUF60, RAB9A, RAI2, RANBP3L, RBBP7, RBM10, RBM3, RDH10, RECQL4, REPS2, RGN, RHPN1, RIBC1, RICTOR, RIMOC1, RNF166, ROPN1L, RP2, RPGR, RPL37, RPL7, RPS6KA3, RPSA2, RRAGB, RRS1, RS1, RUMY2, RUSC1, RXFP3, S100G, SACK1H, SAT1, SBNO2, SBSPON, SCML1, SCML2, SCRIB, SCRT1, SCX, SDHA, SEC22B, SGK3, SH3KBP1, SHARPIN, SHOX, SHROOM2, SHROOM4, SKP2, SLA, SLC12A7, SLC1A3, SLC25A2, SLC25A6, SLC33A2, SLC35A2, SLC38A5, SLC39A4, SLC45A2, SLC4A11, SLC52A2, SLC6A18, SLC6A19, SLC6A3, SLC9A3, SLC9A7, SLCO5A1, SMC1A, SMPX, SMS, SNAI3, SPACA5, SPACA5B, SPANXN5, SPATC1, SPEF1, SPEF2, SPIN2A, SPIN2B, SPIN3, SPOPL, SPSB3, SRGAP2C, SRPK3, SRPX, SSX1, SSX2, SSX2B, SSX3, SSX4, SSX4B, SSX5, SSX7, ST3GAL1, STAU2, STK11, STMN2, STS, SUB1, SULF1, SUPT20HL1, SUPT20HL2, SUV39H1, SYAP1, SYN1, SYP, SYTL5, TAB3, TAF7, TASL, TBC1D16, TBC1D25, TBL1X, TCEANC, TCF24, TERF1, TERT, TEX13C, TFE3, TG, THSD7B, TIGD5, TIMM17B, TIMP1, TLR7, TLR8, TMEM164, TMEM185A, TMEM259, TMEM267, TMEM47, TMEM70, TMEM71, TMEM88, TONSL, TOP1MT, TPD52, TPPP, TRAM1, TRAPPC2, TRAPPC2L, TRIM55, TRIO, TRIP13, TRO, TRPA1, TSPAN7, TSPYL2, TSR2, TTC33, TXLNG, UBA1, UBE2W, UBQLN2, UGT3A1, UGT3A2, USP11, USP27X, USP51, USP9X, UXT, VCF2, VCPIP1, VCX3B, VEGFD, VMA21, VPS28, WAS, WDR13, WDR18, WDR45, WDR97, WNK3, WWC3, XAB2, XAGE1A, XAGE1B, XAGE2, XAGE3, XAGE5, XG, XK, XKR9, YY2, ZBED1, ZBTB10, ZBTB17, ZBTB35, ZC2HC1A, ZC3H18, ZC3H3, ZDHHC11, ZFHX4, ZFP41, ZFPM1, ZFR, ZFTRAF1, ZFX, ZNF157, ZNF182, ZNF41, ZNF622, ZNF623, ZNF630, ZNF674, ZNF681, ZNF688, ZNF689, ZNF696, ZNF704, ZNF707, ZNF747, ZNF764, ZNF768, ZNF785, ZNF81, ZRSR2, ZXDA, ZXDB
Column: mmc11.xlsx-CNA_MN3_caner_all-Significant_CNAs_of_the_spiradenocinoma_2_log_2_copy_number_ratio
Caption: Supplementary_data11

Genes (258): ABCB1, ABCG8, ACSL3, ACTL7A, ADAMTS1, ADAMTS16, ADARB2, ADCY3, ADCY8, ADD3, ADGRL1, AGXT, AHDC1, AHI1, AHRR, AJM1, ALG10B, AMPD2, ANK3, ANKRD53, ARHGAP6, ARHGEF18, ARMCX5-GPRASP2, ASCL2, ASTN1, ATG14, ATG16L2, ATP1A3, ATP5MJ, BPIFB1, C18orf63, C20orf96, CACNA1I, CARD16, CASKIN1, CCER1, CCNL2, CD101, CDH15, CDH24, CDKN2A, CEP290, CFAP46, CLK4, CMKLR2, CNPY4, CNTN1, CREBBP, CRTAP, CTNNA2, CUBN, CYP17A1, DAZAP2, DCAF4, DDX31, DNAAF4, DNTTIP2, DSCAM, DUSP19, DUSP5, DYRK1B, EAF2, EIF4B, EPC1, EPHA7, EPN1, EPS8, ERICH3, FAM177A1, FAM181B, FAR1, FGFR2, FLCN, FOXD3, FRMD7, FRMPD3, FUT7, FXR2, GAB4, GALNT11, GARIN6, GAS1, GCDH, GNA13, GPR26, GRB7, GREB1L, GTPBP1, HECW1, HELQ, HIKESHI, HNRNPLL, HOOK2, HS3ST3A1, HSPA4, HTATSF1, HYLS1, IFNK, IFT70A, IL6ST, INPP1, IRS1, JMJD1C, KCND3, KCNMA1, KCNQ5, KDM6A, KIAA1210, KIF26B, KMT2B, KRABD3, LAMA1, LDHAL6B, LIN28B, LINGO1, LLGL1, LMTK3, LPA, LPCAT1, LRFN4, LTBP2, MAGI1, MAL2, MAN1B1, MAPK8IP3, MARCHF10, MASP1, MBL2, MEGF6, METTL8, MFRP, MIB2, MID2, MIDEAS, MIEN1, MPC1, MPHOSPH9, MRPS11, MUC3A, MYH8, MYNN, N4BP2, NBAS, NBPF12, NEK1, NEMP2, NINL, NIT1, NLRP12, NLRP13, NLRP6, NPB, NPY1R, NUP85, OR5B3, OR5M8, OR8K1, OTOG, OTUD7B, PALM2AKAP2, PAQR9, PBDC1, PCDH15, PCDHA1, PCDHA10, PCDHB9, PCSK9, PDIA3, PHF11, PHOX2B, PIKFYVE, PIP5K1B, PLA2G4F, PLEKHJ1, PNMA3, PRAMEF7, PRDM11, PSG6, PTK2, PWWP2B, PXDNL, PYGL, PYGM, RAB11FIP5, RAB3A, RAPGEF6, RCCD1, RELT, RGMB, RIC3, RNF187, RPSA, RYR2, SBNO2, SC5D, SCGB3A1, SCN1A, SEC63, SEL1L3, SETD1A, SHROOM2, SLC11A1, SLC15A1, SLC2A8, SLC44A2, SLFN13, SMARCAL1, SMC1A, SMC4, SMCO2, SOCS7, SPG7, SPTA1, STRN4, SYCE1, TENM2, TENM4, TGM3, TGM6, THOC2, TMC6, TMEM131, TMEM192, TMEM215, TMEM225B, TMEM229A, TMTC1, TNIP2, TONSL, TP53, TRIM24, TRIM55, TRIM7, TRPM2, TRPV6, TSLIG3A, TTBK1, TUFT1, TYK2, UBLCP1, UBR3, VAT1L, VIPR1, VMA12, VSIG2, VWCE, WDR49, WNT11, WNT9B, ZBTB37, ZC3H7B, ZDHHC22, ZFHX4, ZIC5, ZNF444, ZNF514, ZNF713, ZWILCH
Column: mmc5.xlsx-Supp_data_2-Unnamed_6
Caption: Supplementary_data5

Genes (340): ABCA8, ABCC10, ACP7, ACTR2, ACVR1C, ADRA1A, AGAP3, AGPAT2, AGTR1, ALPK1, ALS2, AMMECR1, ANKRD13D, ANKRD17, APAF1, APC, APTX, AR, ARHGAP45, ARSD, ASPM, AURKA, BCAM, BCL11B, BCOR, BCR, BRINP1, BRPF1, BTBD8, C2orf72, CALML6, CAMTA1, CAPN6, CASD1, CCDC180, CCDC85C, CCDC88C, CCM2, CCNF, CCNJL, CD163L1, CD1D, CDC20B, CDHR4, CDK8, CEACAM8, CEP104, CEP135, CEP19, CEP250, CH25H, CHD6, CIT, CLBA1, CNNM1, CNTNAP2, CNTRL, COASY, CPT2, CX3CL1, CYB5R4, CYFIP1, CYP1A1, DACT2, DCT, DDR1, DHRS9, DHX37, DNAH6, DNAI3, DNAJB7, DOC2A, DST, DTX1, DUOX2, EDNRB, EFCAB9, ENTPD5, EPHA1, EPHA5, EPS8L1, FADS6, FCGR2A, FDXR, FER1L6, FGFR4, FGFRL1, FGL1, FHOD1, FIRRM, FKBP15, FOXB2, FSIP2, FYCO1, GAGE12D, GARIN2, GCFC2, GCM1, GDPD2, GDPD5, GIGYF2, GINS3, GOLGA8H, GORASP1, GPR137, GPR25, GRID1, GSTZ1, GUCY1A2, H2BW1, HES2, HIPK4, HNRNPM, HOXB1, HSF4, HTR3E, HTR5A, IFT122, IL4R, INTS11, IPO9, IQCN, IREB2, ITGA3, ITGAX, ITIH6, ITSN2, JPH2, KAT2B, KCNH6, KCNJ14, KCNK15, KDM2B, KDR, KIAA1614, KIF3A, KLHDC9, KLHL4, KMT2C, KNTC1, LCORL, LDB3, LGALS12, LGALS13, LGI4, LILRB1, LMTK3, LRCH4, LRMDA, LRRC14B, LRRC42, LRRC47, LYST, MACF1, MAGEB6, MAGI1, MAML3, MAP7D2, MAPK1, MAPK3, MAPKAP1, MARCHF2, MARCHF4, MAS1, MATCAP2, MDN1, MED13L, MED14, MED25, MEGF6, MEGF8, MEIS1, MEX3D, MFNG, MINDY2, MLLT10, MNAT1, MRC2, MSH3, MTERF3, MTF2, MTHFD2, MUC12, MUC16, MYH8, MYO15A, MYO1F, MYO1G, MYO7B, MYSM1, NAA15, NARF, NBPF8, NCAN, NDUFB8, NEK10, NFRKB, NFX1, NMNAT3, NOS3, NOSIP, NPTXR, NRBP2, NUP133, OAS2, OR11H1, OR14A2, OR2T6, OR5K3, OR8B4, OTULINL, PACRG, PACS2, PARD3, PAXBP1, PCDH18, PCDH20, PCDHA1, PCDHB10, PCDHB14, PCNP, PCSK5, PCSK6, PDZRN4, PFAS, PHLPP1, PIGQ, PINX1, PKN2, PLCB2, PLEC, POLR2B, POLR3GL, PPP2CB, PRKAR2B, PRKCQ, PRR36, PSMA3, PTDSS2, PTPN23, PTPRB, PTPRC, PTPRD, PYM1, RAB40B, RANBP6, RASGRP1, RBL1, RBM5, REEP1, REX1BD, RGPD8, RGS9, RHOXF2B, RIT2, RMDN2, RNF213, RP1, RPS6KA1, SAXO1, SBF1, SBNO2, SCARB2, SCP2, SDC3, SERPINB4, SETD1B, SHC4, SHH, SLAIN1, SLC16A5, SLC29A2, SLC49A4, SLC5A3, SLC9A5, SLCO2B1, SNAPC4, SORT1, SP7, SPHKAP, SPIDR, SPINT2, SPPL2B, SPSB2, SPTBN2, SRCAP, STAB1, SYNE1, TAAR2, TACC2, TANC1, TBC1D15, TEFM, TF, THRA, TLE2, TLR6, TMEFF2, TMEM71, TOGARAM2, TOX2, TPRG1L, TRIM68, TRIT1, TSGA10, TSKU, TSSK2, TUBB4A, TWF2, TXNDC16, UBE2O, UBE2Z, UBR2, USF2, VEPH1, VKORC1, VPS4A, VPS50, VSX1, WDR46, WNT10A, WWP1, XIRP2, ZAR1, ZBBX, ZBED8L, ZBTB18, ZBTB49, ZCCHC13, ZFP36L2, ZFR, ZFTA, ZNF200, ZNF461, ZNF473, ZNF548, ZNF609, ZNF69, ZNF839, ZP3
Column: mmc9.xlsx-Supp_data_4-Unnamed_6
Caption: Supplementary_data9

Genes (104): ADAMTS1, AMOTL1, ANKLE1, ANXA11, AOX1, ARID1A, ARL11, ATG2A, ATP2C2, ATP4A, BHLHE22, BMERB1, CACNA1S, CASR, CCT8L2, CDH9, CDK8, CELSR2, CEP295, CEP57L1, CLEC9A, COL7A1, CORO1B, CPS1, CRKL, CTBP2, CUL9, DNAH5, DND1, DST, ECEL1, EDDM3A, EFR3B, FBLN1, GAREM2, GGA2, GPR19, HBQ1, HTR4, ICAM3, IER5L, ITPR2, JADE2, JAG1, KDSR, KLK9, KMT5C, LAPTM4B, LMBR1L, LRIT1, MALRD1, MANEAL, MAPK8IP1, METTL17, MGAT5B, MICAL1, MMRN2, MYH4, MYO10, NAF1, NEURL3, NUP214, NUP54, OR52E8, PC, PIGR, PIK3CA, POLD3, PPP1R36, PRPF40B, PRRC2B, PTBP3, RAPH1, RASSF4, RHOD, ROCK1, RRP8, SALL3, SAMD9, SAPCD1, SCN4A, SEC16A, SIGLEC6, SLC33A2, SORCS3, SOX13, SPEF2, SPINK5, SPTBN5, ST3GAL6, STPG2, TAL1, TBC1D30, TECR, TH, TMEM44, TNFRSF10C, TRIM5, TRPM5, TRRAP, TXNRD1, WDR26, ZBTB34, ZNF219
Column: mmc1.xlsx-Supp_data_1-Unnamed_6
Caption: Supplementary_data1

Genes (64): ANO1, ARHGEF10, CAAP1, CCND1, CDKN2A, CLN8, CPT1A, CTTN, DEFB108B, DHCR7, DIP2C, DMRTA1, ELAVL2, EPPK1, FADD, FGF19, FGF3, FGF4, FOCAD, GAL, GAL3ST3, HACD4, IFNA1, IFNA10, IFNA13, IFNA14, IFNA16, IFNA17, IFNA2, IFNA21, IFNA4, IFNA5, IFNA6, IFNA7, IFNA8, IFNB1, IFNE, IFNW1, IFT74, IGHMBP2, IZUMO3, KLHL9, KRTAP5-10, KRTAP5-9, LRRC19, MLLT3, MRGPRD, MRGPRF, MRPL21, MTAP, MYEOV, MYOM2, NADSYN1, PLAA, PLEC, PPFIA1, PPP6R3, RNF121, SHANK2, TEK, TESMIN, TPCN2, TUBB8, ZMYND11
Column: mmc3.xlsx-CNA_MN1_caner_all-Significant_CNAs_of_the_porocarcinoma2_log_2_copy_number_ratio
Caption: Supplementary_data3

Genes (319): AADAC, AADACL2, ABCC5, ABCF3, ACAP2, ACTL6A, ACTRT3, ADIPOQ, AGTR1, AHSG, ALG3, AMN1, ANKUB1, AP2M1, APOD, ARHGEF26, ARL14, ASB2, ATP11B, ATP13A3, ATP13A4, ATP13A5, B3GALNT1, B3GNT5, BCAT1, BCHE, BCL6, BDH1, BHLHE41, BICD1, BMAL2, BTBD7, C12orf71, C3orf70, CAMK2N2, CAPRIN2, CCDC39, CCDC50, CCDC91, CCNL1, CEP19, CHGA, CHRD, CLCN2, CLDN1, CLDN11, CLDN16, CLEC18A, CLEC18C, CLRN1, COMMD2, COX8C, CP, CPA3, CPB1, CPN2, CRYGS, DCUN1D1, DDX11, DDX24, DENND5B, DGKG, DHX36, DLG1, DNAJB11, DNAJC19, DNM1L, DRC9, DVL3, DYNLT2B, ECE2, ECT2, EHHADH, EIF2A, EIF2B5, EIF4A2, EIF4G1, EIF5A2, EPHB3, ERGIC2, ERICH6, ETFBKMT, ETFRF1, ETV5, FAM131A, FAM181A, FAM43A, FAR2, FBXO45, FETUB, FGD4, FGF12, FGFR1OP2, FNDC3B, FXR1, FYTTD1, GFM1, GHSR, GMNC, GMPS, GNB4, GOLIM4, GON7, GP5, GPR149, GPR160, GPR171, GPR87, GYG1, HES1, HLTF, HPS3, HRG, HTR3C, HTR3D, HTR3E, IFI27, IFI27L1, IFI27L2, IFT80, IGF2BP2, IGSF10, IL12A, IL1RAP, IPO8, IQCJ, IQCJ-SCHIP1, ITPK1, ITPR2, KCNAB1, KCNMB2, KCNMB3, KLHL24, KLHL42, KLHL6, KNG1, KPNA4, KRAS, LAMP3, LEKR1, LIPH, LMLN, LMNTD1, LPP, LRCH3, LRRC15, LRRC31, LRRC34, LRRIQ4, LSG1, LXN, LYSET, MAGEF1, MANSC4, MAP3K13, MAP6D1, MASP1, MB21D2, MBNL1, MCCC1, MCF2L2, MECOM, MED12L, MED21, MELTF, MFN1, MFSD1, MISO1, MLF1, MME, MOAP1, MRPL47, MRPS35, MUC20, MUC4, MYNN, NAALADL2, NCBP2, NCEH1, NDUFB5, NKAPL, NLGN1, NMD3, NRROS, OPA1, OSTN, OTOL1, OTUB2, OVCH1, P2RY1, P2RY12, P2RY13, P2RY14, P3H2, PAK2, PARL, PCYT1A, PDCD10, PDPR, PEX5L, PFN2, PHC3, PIGX, PIGZ, PIK3CA, PKP2, PLCH1, PLD1, PLOD2, PLSCR1, PLSCR2, PLSCR4, PLSCR5, POLR2H, PPFIBP1, PPM1L, PPP1R2, PPP4R4, PRIMA1, PRKCI, PSMD2, PTHLH, PTX3, PYDC2, RAP2B, RARRES1, RASSF8, REP15, RFC4, RNF13, RNF168, RPL22L1, RPL35A, RSRC1, RTP1, RTP2, RTP4, RUBCN, SAMD7, SCHIP1, SEC62, SENP2, SENP5, SERP1, SERPINA1, SERPINA10, SERPINA2, SERPINA6, SERPINI1, SERPINI2, SHOX2, SI, SIAH2, SKIL, SLC2A2, SLC33A1, SLC51A, SLC7A14, SLITRK3, SMC4, SMCO1, SMCO2, SOX2, SOX5, SPATA16, SPTSSB, SSPN, SSR3, SST, ST6GAL1, STK38L, SUCNR1, SYT10, TBCCD1, TBL1XR1, TFRC, THPO, TIPARP, TM4SF1, TM4SF18, TM4SF19, TM4SF4, TM7SF3, TMEM207, TMEM212, TMEM41A, TMEM44, TMTC1, TNFSF10, TNIK, TNK2, TP63, TPRG1, TRA2B, TRIM59, TSC22D2, TSPAN11, TTC14, UBR7, UBXN7, UNC79, USP13, UTS2B, VEPH1, VPS8, VWA5B2, WDR49, WDR53, WWTR1, XXYLT1, YARS2, YEATS2, ZBBX, ZDHHC19, ZIC1, ZIC4, ZKSCAN4, ZMAT3, ZNF639
Column: mmc8.xlsx-CNA_MN5_caner_all-Significant_CNAs_of_the_hidradenocarcinoma_3_log_2_copy_number_ratio
Caption: Supplementary_data8

Paper: PMC10641284 (part 2 of 2)
